Paper: PMC7819609 (part 2 of 2)
Source: Rummagene, which extracts columns of genes from supplementary tables. Genes are given as human symbols even where the study used another organism, and not in the table's order.

Column: pgen.1009224.s002.xlsx-Table_1-ENSG
Genes (2445): NIN, LRRC63, WBP2NL, ZNF615, PFKL, TFAM, PBX3, AQP7, SRI, PLK2, PIK3CD, HADH, PSMD5, TBCA, VILL, QRSL1, FAN1, WIPF1, SLC2A4, CDC123, COPA, CASP8, UBQLN1, ZNF69, DNAH7, POLR3F, MRPL23, LINGO1, AKIRIN1, STIM1, FURIN, OSTF1, C1R, ZNF597, PSEN2, RIN1, CTU2, SLC4A11, EFCAB5, PXMP2, FAAP100, LRRC43, ACADVL, NELL1, ADSS1, PIF1, POP5, WDR73, ANO10, CYP4V2, LILRB1, ADAMTSL2, LRP2, CCDC127, TXNL4B, COG3, STEAP1, CCDC175, RHBDD1, UBE3D, CPLANE2, MTHFS, GUF1, OSGIN2, ACADSB, ST3GAL4, DAP, MTURN, DFFB, NQO2, DLG4, MKRN2OS, EPHB4, ACSL5, NUPR2, CPS1, TMEM65, ZCCHC2, STK17A, HACD4, NIPAL1, GOT2, MFSD1, IFT27, CASZ1, FHL3, AFMID, CCNG2, ADAM17, APIP, LPIN1, CYB5A, CD83, ITGA6, ADAMTSL3, KCNN3, CLGN, FBXO27, SEC22C, GFM1, CDKL2, SPMIP1, PRDX5, SAYSD1, SMIM45, SEPTIN12, KRABD5, PKN3, PDSS1, STARD3NL, TEX15, PLAAT1, DDX49, FXYD1, PARVA, MRPL43, PNMA8B, TMC5, ELAC2, FAM221A, FBXO7, ZNF135, SH2B2, FAM53B, TOP2B, PWWP2B, RASGRP3, TKT, ZNF98, GYPE, ECM2, TTC39B, GLCCI1, PTPN13, RMND1, TRPV2, PLEKHA1, SPX, KCTD9, DCUN1D2, SCARB2, PDE8A, DNAH9, ZNF607, SLC13A4, CTSK, L3MBTL2, CTSF, CFAP97, AKAP13, STX4, ZNF850, DCLK2, VPS39, ZMIZ2, HS3ST5, TMEM63A, CAP1, PKD1L2, FBXO42, CKMT1A, TMCC2, WLS, LAPTM4B, TMEM86B, ZBED3, KCNK6, NOX4, CARMIL3, DRC4, EBNA1BP2, CHFR, DAPK2, ARHGEF40, DNTTIP2, IFT57, QSER1, HPS1, MGST2, PLCH1, ALOX5AP, MYOM2, CHST9, ADAM12, PWP2, CTNNB1, NTAN1, CAV1, MICAL1, CASD1, MOXD1, SEMA3C, DRD2, STK33, DBI, CHRNA4, NAP1L1, CUL9, MKLN1, FTCD, LKAAEAR1, ANXA9, CYP17A1, MSANTD4, TDRD6, SLC25A23, RHBDL3, PXN, PRPF6, CFAP57, TATDN2, TSKU, SERPINF1, KIF21B, KLK7, FBLN7, LTBP2, TMCC3, CALCOCO2, OCLN, CCDC125, RPL13, FAM171A1, LNPEP, GTF3C4, GGT7, RABEP1, ZFP90, SHCBP1, LRRCC1, HTR3B, GNMT, POC1B, PHLDA3, CCDC149, MCF2L, TTYH3, BCDIN3D, INAFM2, STAM2, RARS1, BLVRB, PUS1, PTCHD4, CCSER2, ZNF283, LONP2, LYST, PRSS35, TP53I3, ITPK1, ZNF524, GNG10, LPCAT2, TTLL6, PTPN21, DCC, CPNE8, MKKS, TRAF1, DHRS4L2, RNF4, PECR, GRK4, PRIMA1, TGM1, AGGF1, BRME1, STX16, ZFP14, CEP20, ELOVL2, NT5E, DNMT3B, ZNF415, SRSF9, PTPRN2, CNOT9, MIA2, DIS3L2, TPH1, OPN4, ASB8, SYNJ2, SLC7A11, SLC35A1, BAIAP2, BMP4, TIFA, FXYD5, MAMSTR, PDE3B, ASS1, CHST12, FIBIN, SLC25A12, GPC5, MFGE8, U2AF1, SLAIN2, PDC, DENND4A, ENTPD5, RBM19, ZAP70, SYCP3, HTR5A, DPP7, BBS1, YDJC, POLE2, ANKRD10, TSPYL5, ADCK2, RGS9BP, RPH3AL, PLEKHA2, AKAP8, NRG4, MCMBP, SV2C, DNAJC16, TTC1, RBIS, PANX1, RIOK1, YBX2, OSBPL11, DCAF7, IPMK, SIDT2, SLC28A2, LRRC2, GPR85, DSCC1, DEF8, TAS2R10, ENTPD3, SRPRB, KCNK7, ACSS1, INIP, SIDT1, LCN12, TECPR2, LRWD1, CERK, XYLT2, TMEM229A, WWP2, LRRC56, TULP3, KIAA0930, RAI14, ST3GAL1, PTGER3, AIFM2, POLR3D, FOXP4, TIMP4, RMDN1, ZFPM1, TIMCC, DDX51, TNFRSF25, ABCC9, RNASET2, MICU1, ZNF600, TMPRSS5, EMB, CLTCL1, ZNF728, TENT4A, IRAK1BP1, HDDC2, ZNF33B, MADCAM1, ANKRD30B, SGO2, TST, ZBTB46, SLCO4C1, ALDH1A2, ZNF623, CD274, ATMIN, HSPBP1, RGS6, KIF25, XPA, MAMDC2, GLYR1, MRO, COL12A1, DDHD1, LSM6, CFAP69, COL14A1, CCDC110, MAN2A1, TMEM141, PGPEP1, P2RX7, DDX18, B4GALNT4, MEIS3, DDAH1, ACER3, SAMD5, JOSD1, C7orf25, NUP93, MAPK15, ZNF701, FAH, BIVM, LEMD3, PPP4R1, EYA4, KCNIP3, CABYR, MATN2, CIMIP5, SLC13A5, SPOUT1, FAM163A, ITPRIP, MED24, NDUFAF2, HOGA1, IL17RE, GRPEL1, GPR161, KCTD17, CPLANE1, KLK14, SCO1, CD59, IFT38, RAD51C, WNT5B, FAM167A, ZNF721, SFXN5, ZFP69, P2RX6, TECPR1, ZNF28, ZNF14, ZSCAN29, HRAS, LRRC8C, DISC1, VWDE, SUSD5, VPS36, EMC2, CPM, PIP5KL1, SLC39A4, FREM2, AK1, RSBN1L, GNG4, CD55, MMRN1, EDN3, SLX9, ZNF557, LUZP1, CD38, NINL, TSPAN33, ERGIC3, SEC63, SPC25, GPC1, RASA3, PCDHB9, VTN, MUC20, GGPS1, TRIM14, ANKRD16, STAU1, IFNLR1, GLT8D1, REXO4, ELMOD1, GPX3, KREMEN1, RBP1, TRPM7, AEN, HOMER2, FBF1, TSPAN14, MRPL48, COQ8A, ASNSD1, CLDN18, VPS41, AP4E1, TMEM26, RAB3B, FAM222B, NPDC1, STAG3, CDHR5, HLTF, EPHB2, SLC15A3, PLPP3, DEAF1, CA12, NES, CREBL2, COL18A1, SDF4, TYW3, ZNF410, SORCS2, DIPK1C, SEZ6L2, AZIN2, GP6, FAM227A, DMKN, IFNAR2, ANKRD26, SARDH, DIMT1, CYP2J2, SSR3, AQP3, OMA1, CD82, ZNF696, GOLGA8H, C12orf75, NLRP1, KLHDC10, HAPLN3, PIWIL2, GCSH, NCOA7, SELENOT, PIAS4, LETMD1, INAFM1, SLC25A41, ZNF160, OLFM3, SNTB2, MPP7, RAB3IP, ODR4, DPY19L1, CRAT, ENTPD1, EHD4, PRKCB, ENHO, OSCP1, GLCE, NDST3, SLAMF8, SNCG, ZMPSTE24, ZNF134, PARP9, ZNF148, RIIAD1, NPAT, LGALS8, FANCG, CACNA1B, LRRC37B, CDC42EP3, EPHA10, TNFRSF11B, SAPCD2, PDE1B, DOP1B, RPA1, RUBCNL, ENTPD7, SNTG2, PLTP, TRAK2, RBCK1, ITGB3BP, WNT7A, NDUFAF7, MRPS22, CA13, ATP5MK, KLHL35, TTLL7, ABCA5, DMAC2, MUC3A, ANKDD1A, METTL21A, PDE9A, ACSM5, MAP3K2, GATAD2B, SLC14A1, KSR2, RNF169, E2F1, SIGIRR, PSMA7, PDZRN4, WDR3, FUT1, CDKN2D, TENM4, ZFP62, OGFOD2, ST3GAL6, SLC16A10, SYMPK, METTL22, WASHC2A, GATC, HYKK, TMEM231, PYGB, ZNF101, TMBIM4, PCSK4, IGLON5, PRDM4, POLR3G, MYSM1, FLG2, KANK3, NKIRAS2, PCP4L1, EHD3, QTMAN, IRAG2, MYLK, H6PD, TBCK, MYRFL, SELENBP1, RAP1A, SLC51A, NRF1, XXYLT1, PPM1A, SSH2, ESD, PRLR, RERE, PCYOX1L, LRP1B, AKAP1, CCDC88C, TPD52L2, COL6A1, ELMOD2, ZSWIM5, RAB27A, C15orf61, FEM1A, HNRNPA1L2, FKBP15, IFNGR1, SMC2, DECR2, BAG5, C3orf52, IL17RC, SPEF2, TMEM165, UCP2, ATP9B, UTP25, CALML4, CTBS, OGN, TMPRSS9, SLIT2, HIBADH, TXLNB, DCHS2, OLFM2, SLC11A1, KIFBP, FRRS1L, EGLN1, CLDN9, ELP5, MRPS27, PLD5, C4orf50, KCNK3, TNFSF12, GDPD5, GATAD2A, DSE, PKP1, ADAMTS19, THAP4, ACKR2, H2AZ2, ZNF439, DDX27, FAM131C, LDLRAD3, OSBP2, TEX29, HTRA1, FDFT1, ORMDL3, FAM180B, MCHR1, ZNF639, GCLM, USO1, CNTNAP4, PPM1M, ACTR1B, PERP, CSNK1E, CHRNB2, WFDC1, ITGB4, LIPH, OGFRL1, RWDD4, IGSF11, AKR1B1, ADCY10, MIA3, SNAPC1, ERCC4, ACTL6A, MFSD11, WIPI1, ATP7B, CARD8, PPP4R4, TMEM132E, TIGD6, WDR97, CNGB3, SAV1, ASF1A, PCDHA2, BEND4, ZNF880, EXPH5, COQ3, CYP4A22, USP14, TRAM2, CNPPD1, PITPNC1, NAPG, SPTBN1, GALT, CPAP, PDE6B, KCNJ14, FGF1, SLC9B1, TNIP2, MYLK4, ATXN3, IMPA2, CCDC157, ATOSA, HHATL, HBS1L, ST6GALNAC2, FBXO38, CLEC4A, CFAP410, PEF1, CHCHD2, GOPC, CEP78, OSBPL3, ROBO3, MICU2, PDIA4, SPTBN4, PAX8, IRAG1, WASF3, ATG14, AHRR, OXGR1, LRPAP1, WNT5A, RTL6, ZNF611, FAM86B2, ZNF254, PHLPP2, SLF1, WNT2, ABCC8, PDXDC1, PHLDB3, SLC25A24, LRRC75A, TJP3, SGIP1, TMX4, ZFP41, OPA3, LMF1, RPL26L1, STEAP1B, RAB36, PDGFRL, AASDH, SRRD, RAD51B, YES1, MRPL35, TMEM44, ZC3H7B, SCN11A, KCTD6, LAMA5, CDKL1, PCK2, BCAN, CCER2, ZNF268, DNER, TRABD, SGSH, EBPL, ZNF329, CEP57, ENDOD1, KCNE3, SH3TC2, TULP4, YOD1, HEY2, DBNL, RNF8, HIGD1B, STAT6, SWAP70, RARRES2, ZNF264, USP36, ATAD3A, EFNA1, MDFIC, EIF2AK3, VPS13D, MAPK11, ARHGAP25, CAPN10, ZNF677, PSMG1, BMP8B, GINS1, HAS1, FUT2, RABGEF1, GJC1, WDR5, SMG1, PRDM2, COPE, PYDC1, DENND6B, NTN4, SLC27A2, ZCWPW1, SLC2A9, TUB, ANKRD62, MTPAP, PXDN, PPP1R21, CNOT8, NR3C1, ANXA2, FANCA, TDP1, NEK1, ADCY4, KCNQ2, LETM2, ARNT, CDADC1, ABLIM3, KLB, UNC5D, ZBTB49, KIAA1328, DIPK1A, TSPAN18, POLG, LACC1, CARD9, GPR135, ZNF273, ATP5IF1, SH3RF1, CMC2, SOAT1, DENND2A, OR14I1, GNA12, STK31, UQCRH, ACAP1, SLC37A1, HTATIP2, UQCRFS1, TCF3, MTCH2, TMED8, SMIM7, HHIPL1, NKAIN3, ERVK3-1, TLCD2, NTSR2, EBF3, STEAP3, ADAM10, SULT1A1, KCNS1, ARHGAP26, AVPI1, LAYN, C9orf40, TIMM23B, HRNR, BAALC, GARNL3, ADAMTS3, LGI4, IQANK1, AUH, ANXA11, IGFBP7, TCEA3, STXBP4, AKAP11, ZNF497, NADSYN1, ACVR2B, CMTM6, GSTO2, FUT9, DACT1, PTPN5, CHST10, TPST2, ATG7, CEP126, PTPN2, ZNF646, PKD2L1, ABCA8, MTHFD2, SH3D19, HAP1, SHD, TARBP1, HIP1R, SLC30A9, PTK2, ABCC4, AP2B1, CFAP418, KIAA1671, TPRKB, CNOT7, CHMP7, PCNX4, DENND3, LAMB3, CD300A, MYO6, NCAM1, PRPSAP2, MAP2K2, METTL18, ZDHHC11, SAMD10, GLRB, TAFA1, CCDC170, MYH3, CCT8, TFIP11, KLHL41, TMEM63C, SH3RF3, XRCC1, MUC4, CKMT2, G6PC3, TBC1D1, PACC1, CHL1, APBB1IP, DISP3, OTUD7A, EDEM2, RGS14, FRAS1, ZHX2, SIN3B, DOCK8, ADAMTS7, ZNF774, HPGD, RPS25, CP, FAM184A, B3GNT4, RASIP1, STON1, BCL2L13, TINCR, ZNF396, CDH6, CILK1, SH3PXD2B, THNSL1, TRPV1, KCTD21, ZFYVE27, IL12RB2, TEX30, MTFR1, MT1X, COA8, S100A1, LCA5L, CCDC25, POLR2I, TYSND1, CPNE7, CCDC102A, THOC6, KCNH5, BST2, CDH3, ZNF543, OLFML2A, MARK3, LTBP1, TMEM106C, ITGA8, XBP1, RHBDF1, NGRN, PAQR8, GLT8D2, ANKRD29, CHADL, MATCAP1, MSH3, GOLGA7, CBS, AGMAT, PLOD2, SPATA13, PPP6R2, MCM3, CTDNEP1, MAPKBP1, LRRC23, CYB5R2, CC2D2A, PHACTR2, ADGRV1, TRPM3, FOCAD, DEGS2, MCOLN3, TXNL4A, ITGA9, HDAC2, SLC37A2, RGMB, PROM1, PCNT, ZNF44, KBTBD2, LCN8, VPS53, ITIH3, SSTR2, LRRFIP2, SMIM8, SKAP2, CCNO, KIRREL3, PLEKHG5, EIF4E3, SYT10, WNT2B, AMY2B, TRIM35, ZSWIM7, TRIP13, SNX17, MED8, GNL3, GPRIN3, SHISA4, FAM110C, ZNF300, PKIB, PPFIBP2, MAP3K5, PLEKHA5, REXO2, SESTD1, ORC4, PHETA2, RNF185, ACBD3, TM2D3, AQP5, EFR3A, RGS12, TLE2, SLC43A1, RND3, PRKCD, SKIL, CASKIN2, CAMK4, CLCN3, NUP50, KIAA2012, PP2D1, CLN6, DNAH14, SLC5A9, LMF2, YIPF1, OGFOD1, DDX59, PRKAB2, MXRA7, HOPX, TNFSF18, XKR6, KDM5B, RNF216, ZNF175, GPSM2, S100A10, APTX, THBS2, VTA1, PNKP, LMO1, SHF, TOP1MT, CSRP2, TYK2, TXLNA, PCOLCE2, LAMC2, TRIM2, ADA2, LRRC1, GCFC2, OSCAR, RSPH1, JRK, SH3BGR, GALC, NPLOC4, DCLRE1C, KAT2B, COCH, RECQL, TMEM140, POLQ, SMCO4, LLGL2, TCAIM, DCP2, TAS2R31, TTC28, NRIP2, FBXO9, ROR2, CAND1, RPUSD2, NDUFA9, HERC6, NAXD, PDK2, ZNF552, ZC3H12D, GNPDA1, DOC2B, CYB5R5, NDUFS2, SNAI3, AARS2, MSC, DLK2, TEK, FRK, ZNF846, BBS10, SLC12A8, RCBTB1, NBEAL2, CCDC74B, PPA2, ZNF484, ECM1, CTXND1, ECE1, SLC36A1, POR, THEMIS2, ALAD, CDH23, ZNF816, B4GALT5, QSOX1, TNNT1, LARP6, AFF3, GREM1, SLC47A2, DYNLL2, FASTKD2, CENPE, ABHD11, SMTNL1, POLE, TRAF3IP2, SLC35B3, DNALI1, POLR3K, TGFBI, MPHOSPH10, S100B, ZNF805, LRIG3, CDKN2A, BATF3, ALG6, FBLN5, LIAS, DNAH5, SPEF1, BAIAP3, MEIOB, MGST3, ESYT3, SUCLG1, ARAP1, GNA14, SLC25A15, TRAPPC5, DYNLT1, ENDOV, B3GNT5, MYOZ3, ANKRD9, HHAT, L2HGDH, B3GLCT, ABCA4, PATJ, VPS33A, PTGIS, SCUBE2, CNNM2, TXN, CLDN4, SLN, RPS6KA2, AP4M1, PEX11G, EPB41L4A, METTL13, PLG, MTMR6, EOGT, PLEKHH2, TUT7, ANKRD53, CHI3L1, LRP2BP, YPEL1, RALB, RFWD3, JARID2, PHLDA2, HSPB7, SNIP1, RASGEF1B, SDC4, APMAP, PCDHA7, CCDC183, AKR7L, RASSF7, KIF27, MGST1, IL1R1, SULF1, ZNF544, PPP2R3C, MIIP, RHOQ, POLR3E, HELZ, ERCC1, IRF5, ZNF440, USP40, TTC23, AGT, BRD3OS, TRIM25, KBTBD12, MRPL51, PYGM, ABRAXAS1, HPR, ALDH3A2, ZNF718, VPS37A, ZNF100, SYNM, HEMK2, IL33R, ABHD8, ZNF793, ACOT6, MR1, GPR155, PCDHA9, ERVH48-1, RHOV, SYT5, NYNRIN, ALPL, F5, EIF4E, AKTIP, DNAJA4, GCLC, KCTD10, DCAF17, TIE1, ADAM19, PANK2, HSPA13, ZC2HC1C, ALDH9A1, ZNF85, ADARB2, ZNF676, SRP72, ASAP3, GABPB1, FBXO15, FAIM, PCM1, MIDEAS, RPRML, SEMA3F, ADCY7, AGPAT4, DNASE1, CYP1B1, ERCC8, PIGQ, ACADS, EMILIN2, DYRK4, PRR4, BMPER, GUCD1, NIP7, FFAR4, TRIM7, CYB5R1, BCHE, TLR6, AARS1, ZNF419, GBGT1, COL23A1, SUDS3, DCT, UGGT2, RNF14, CCDC57, SCAP, RBM18, C16orf95, ACOT11, ANKRD42, NDST1, PGAP6, RAET1E, GAR1, MCPH1, ELMO2, TC2N, SLC22A3, ZNF493, SLC20A1, SIPA1L1, KCNB1, UAP1L1, NPHP4, LYPD6B, DBNDD1, FAM8A1, BCR, FSTL1, CSTF2T, EML6, WSCD2, UNC79, ZNG1B, TDRD10, PYROXD2, ASB2, SLC30A10, GNL2, MGAT3, PLCXD3, THEM6, SLC35D1, ZNF573, SLC41A3, UMPS, SGMS1, ANKRD27, MED25, FADS1, SEPTIN11, PCDHB3, ACADM, IL17RA, EZH2, KATNAL1, C4orf33, RRP1B, MOB3B, ZNF286A, UBC, SCRG1, DGKE, VIPR2, STEAP2, CCDC6, PPFIBP1, CRADD, LASP1NB, PLXDC1, FYTTD1, LPAR3, ADPRHL1, TESC, SYPL2, COX6A1, ABI2, USP22, COG6, S100A16, MIER2, LIPG, NUB1, ADH5, CAMKK2, TSPO, B3GAT2, GHR, GPX2, GOLGA8A, SLC9A8, MORN1, RSPH14, CFAP300, PDE4C, SLC25A39, ECE2, METTL15, MDN1, EEA1, CHMP3, SNX33, PLA2G5, COX11, CDIP1, NHLH2, VPS26A, WIPF3, ERICH1, ZCWPW2, ESR1, FZD3, LRFN5, ZNF230, DYDC2, ST6GAL2, PISD, TUFT1, CEP128, IDH3A, LRRC8B, MTARC2, SULT4A1, KIF24, ZNF233, ITGAV, CELA2B, DOK7, PDLIM5, BBOX1, CCNJL, CABIN1, SEC14L5, WBP2, ZNF773, SIRT3, DCLRE1A, SLK, SOSTDC1, SCART1, CTSC, COG4, RAD1, NEGR1, NADK2, TTLL12, ARHGEF37, EPB41L2, TLR1, NMUR2, GLB1, SEPTIN10, MFSD12, NIPAL2, NAA16, FBLN1, COMTD1, SLC38A11, VPS11, ITGA3, RDH11, SLC25A37, ART3, ITPR2, MLH3, SERP1, SLC1A7, RILPL2, SH3GL2, UBE2Q1, PHACTR4, NDN, CERKL, CHTF18, CC2D1B, URB1, CEMIP, STXBP6, FAM184B, PITPNM3, PNPLA2, PRSS36, ZNF83, PCBP3, CEP83, KCNC4, SLC9D1, MRPS18C, ZFR2, PCSK7, KCNIP1, PPP2R5C, CLCA4, PLCD4, ZNF772, MEPE, UBA6, ADAMTS2, GALNT16, CHSY1, CHST8, PIGG, EEF2K, TNC, SHOC1, JHY, ARFRP1, ADAM9, ANKRD45, ROGDI, ZNF736, LY6H, ZNF324, DPY19L2, RPS6KC1, CHCHD6, MTMR7, TRIM73, ARPC3, SLC12A9, PHTF1, NPRL3, TYRP1, AIRE, RMDN2, ZNF800, EVI5L, GREM2, COX7A1, ZNF845, HINFP, NBAS, LIME1, MTRR, WDR91, ALDH4A1, SRSF10, ATP8B1, TIMM10, PRC1, DR1, KIF20B, COQ9, ZFYVE19, NR1H3, PTPN14, ARPC5L, EIF2AK1, CHRM5, PDCD6IP, NCR3LG1, ARPIN, NAALAD2, LIMS1, RAB5C, PMVK, KLHL29, MESD, ISG20, MOV10L1, SLC27A6, RIF1, TRMT6, ETAA1, EYA1, CHLSN, SPPL3, SVEP1, FBXO25, ASB1, NCAPD2, WDR62, PRKAG2, ZFP82, CNDP2, DENND4C, PRR13, SOHLH1, AGL, HMGCL, TAX1BP1, SYS1, ALX4, PAWR, BOLA3, OTOS, ARMC9, NUMB, NAPB, ZDHHC2, SFRP1, TM7SF3, CPNE4, RBM43, TGFA, NKIRAS1, ACO1, BEST3, ACYP2, CERS4, THG1L, ADAR, TMEM179, PSMD13, CALN1, GTPBP8, HMGCS1, BLVRA, RGR, NTSR1, COMMD5, LRMDA, BTNL9, TRMT9B, TGFBR3, KSR1, LRRK2, CZIB, ZNF669, ATP5F1B, CYP2R1, KCTD20, CFH, RAB40C, PKDCC, ZNF347, SLC12A6, RHOBTB1, VWA5A, STK10, MXRA8, THOC7, WDR75, MAPK13, ALKBH8, INPP1, SMPD4, NAV2, POMZP3, MEIS1, GATB, EPG5, CHURC1, TMEM38A, CRBN, ZNF770, MRPL10, LRP6, HEXB, BAZ1A, ADAM32, GFPT1, TPD52L1, DENND5B, FAS, ARHGAP24, TESK2, CFAP61, PCARE, DHRS1, TUBE1, CASQ1, B4GALNT3, TPPP, GNB5, TRIM55, SCN9A, ELOVL5, PLPP5, PPP1R7, IFT172, TASOR2, RMI1, ATAD1, UGP2, ALG8, PSMB1, CCS, ARPC5, RINL, MYO7B, NT5C3B, TMEM176B, MED16, PRRX1, GLTP, PARD6G, KDELR2, CCDC69, SNRPN, NT5DC3, HLCS, COL21A1, FRAT1, ATP2B4, CR1, ALOX12, ZSWIM3, LRRC69, PNLDC1, MANBAL, TRAF4, GMIP, ATM, ETFA, SFTPA2, PLD6, TPPP3, CCDC74A, TWSG1, MRPL28, WRNIP1, IGFALS, PLEKHD1, C3orf49, PAQR4, MEPCE, TNNC2, LARP1B, AMFR, CCDC200, REX1BD, CA3, PAG1, FAM178B, TACC3, POMGNT2, ARRDC2, DNAI3, CCDC3, NFIL3, ITIH2, THBS4, ANGEL1, SLC13A3, SMYD4, KIF17, BDKRB2, SLCO1C1, PCSK2, APOL2, NOS1, ZNF260, TMEM135, DRC1, LIG4, C6orf89, TNS3, DHODH, TTC17, HINT3, GRID2IP, LMO7, MICAL3, HSD17B6, BEST1, MYORG, ZFYVE1, VIPR1, CARHSP1, RFLNB, SDHC, CRISPLD2, CAMK1G, GNA15, MRPL19, FREM1, CNKSR1, XAF1, VSTM2L, FZD6, PLS1, TNFAIP2, KRT31, FBN3, ARSI, FEZ2, SNRNP27, FOXK2, ZNF200, XKR9, TIAM2, KCNJ11, CFAP251, MVB12A, CAB39L, PI4K2B, ATP6V1C2, EIF4EBP1, GNAQ, SERPINB1, BSPRY, ZNF738, GASK1B, AXIN1, CMKLR1, GALNT1, SYNE2, PTPRS, ADRA1A, PTGR1, GRIN2A, SUPV3L1, ZNF438, SLC35C1, CDAN1, ZBTB24, CDA, ALOX5, METTL25, DNAJC27, NICN1, STAP2, GLRX, VHL, ZDHHC24, SYNE3, AP2A2, SLC35D4, TPBG, NDUFAF1, HYCC1, TAL1, SYN3, PLEKHH3, EXTL2, BOC, ADCY3, WDHD1, ANXA3, KLRG1, LARP7, CBY1, MPZL1, TXNDC11, PLEKHB1, MED17, RPL14, TMEM45A, LRP4, BCAS4, CNTLN, LOC124902694, TAS2R30, ETHE1, MREG, GPR75, AKIP1, RLBP1, DACT2, C1QTNF1, SEMA6C, RBM20, EFEMP1, ADAMTS18, ENOSF1, GSDME, JUP, ACSS2, BMS1, DCAF4, B3GALNT2, EIF2B1, CRCP, MFN2, ARHGEF16, DMTN, HTR1F, YJU2, SPON2, FAM89A, SPMIP5, NUCB1, CDHR2, ATG16L1, NKD2, ALDH2, ABO, TFB1M, ERI1, RNF111, TPRG1L, PTPRH, HMGXB3, MX2, TXNDC15, EXO1, EPSTI1, ZBTB32, SLC15A2, NEU3, PPIL6, ZNF697, TPD52, GET1, MUC6, UBE2I, KLHL5, RAB3D, PIGF, ZNF517, PRPH2, RSPO2, EXOC8, ATP5MC1, SLC29A3, TUBA1C, CLIC5, UFL1, MMAB, ALPK1, SLC66A2, POU6F2, GSTZ1, TUBB6, PRKAB1, SLC2A5, MVK, C11orf24, EFHD1, PTPRJ, NDRG1, MISP3, ACTMAP, C17orf75, PPIL4, RPIA, ARMC3, NANOS1, DIAPH3, MPI, SIGLEC10, CRACD, NECAB2, ADAM7, ARFGAP3, PCP4, TSPAN11, ACSS3, ARL14EP, HKDC1, PI16, PSD4, DCBLD1, IL34, CRYBG1, GPATCH1, CD53, MTR, SMYD2, KPNA4, TRIM65, DNMBP, GLT1D1, CARS2, CHCHD5, YEATS4, DAW1, GHRL, ABHD15, GPR83, CLIP4, SPA17, KIAA0040, BCAT1, TRIM24, TMEM14C, BLOC1S2, CD46, IL27RA, LYPD5, IL18, RSAD1, NOS2, SLC27A1, NTM, SLC1A6, CADPS2, NDUFS8, PALS2, FANK1, NTPCR, CCDC50, PARP1, REPS1, SDCBP2, PM20D1, RNH1, IL18R1, TP53BP2, ITGB2, CTSH, ZNF680, MAGI2, BHMT, CEP89, CAPZB, ZNF74, FKTN, RPP30, CIDEA, MAPKAPK5, SPATA33, HMBOX1, TBC1D2, NAA25, AKR1C1, MTIF3, COBLL1, SLC35G2, NEK4, SOD3, MAEL, TRIM72, SMG6, ARHGAP27, STARD5, MARCHF2, SANBR, FHL2, TRIM47, CADM2, CHST3, DUOX1, TRAPPC10, PABPC1L, CD164, CLBA1, CDC25B, SNX24, ECHDC2, MLKL, TMEM260, GATD1, PAPSS1, SLC25A4, AMACR, CCBE1, TMA7, CACNB3, EYA3, SEC14L2, CYFIP2, HS3ST3B1, RUFY1, C1orf52, ANKRD31, TEAD2, NMB, KRI1, N4BP3, BCAP29, MTERF3, ALDH1L2, SCFD1, C8orf58, RBPMS2, ZNF808, MTCL2, ICA1L, FEM1B, VIT, GAREM1, GRB14, PCDHGA1, DNAL1, RAB17, DPM2, CDK5RAP2, USP53, HACL2, LYAR, STIM2, ZNF324B, ATP6V0E2, SHMT1, SLC4A7, SLC16A13, C19orf47, LOC441239, CPNE2, GLB1L2, FER1L6, ZNF45, CD4, MCCC2, GFOD2, CDC14B, FCRLB, LMBRD1, HAAO, SLC26A11, DENND1C, GALM, FBXO22, ACY3, DUSP16, IL36R, LINS1, ANGPTL7, HSD3B7, PDLIM2, SLC7A2, IPO9, DENND10, PRSS3, AKR1C2, HSPBAP1, SYCE2, MIB1, FAM151A, EVPL, SDHAF4, CD276, TMEM167A, KDM6B, GALNT18, PPWD1, PDE5A, SCIMP, ING5, YIPF5, SSR1, LIAT1, UTP18, LCN15, SLC22A14, CIPC, TRABD2A, HYCC2, SPARCL1, MOB3C, PTPRU, DEPTOR, NOSTRIN, FBXO32, GALNT9, TIGD4, C1RL, PRODH, OBSCN, NFATC1, RPLP2, ZNF155, SFXN4, THPO, YIPF7, NUP205, LRRC46, ACOT1, NPAP1, KREMEN2, CDKN2B, TAS2R46, PIWIL4, TCTN3, SNAP23, PKD2, MICALL1, SCIN, SYK, ZC3HAV1, ANTXR1, BICD2, CCDC93, COPB2, ZNF839, TMEM50A, ZNF251, IFITM10, FHIP1A, ADTRP, MOB1A, POMT2, MSR1, DTNBP1, ADI1, ASNS, MMD, KATNBL1, TUBG2, ZNF813, EPS8L2, S100A13, PPP2R5A, ZIC4, SLITRK5, SNRPB2, PIGC, YWHAB, PAXX, NDUFAF4, CD36, SUSD4, ZNF641, TMEM177, PLCB3, RAB3IL1, NUBP2, NDUFAF8, AMDHD1, CAMTA1, RELL1, TSFM, NEDD4, C2orf92, C18orf32, SLC4A8, MTDH, ADGRE5, ASAP2, UBXN11, ARHGAP42, IFITM1, FAM153A, PSMF1, LAP3, CPQ, KPNA1, KCNN4, THUMPD1, MCM9, ZDHHC13, FHOD3, TMEM163, OXTR, ARF4, SLC66A1, NME4, PAH, DAGLB, ATP13A5, BMPR1B, KL, CRPPA, PCYT1A, CORO2A, KIAA1755, COL6A2, DNAJC6, NFKBIZ, TFPI, FAM114A2, ARHGEF19, OPA1, STX6, MTG2, FLG, CTTNBP2NL, AGO2, PRKG2, CCDC92, BRIP1, CBR1, POLR2D, FAM177A1, DSTYK, MAGI3, APLNR, TUNAR, SLC2A12, MINDY2, TRANK1, RAD18, STPG1, SLC38A9, SMTN, KCTD15, KCNMB4, FGL1, QPRT, WBP1L, PYROXD1, MRPS10, MRPL37, LYNX1, NEB, CTSA, ENPP4, TNK1, CAPN5, GALNT7, SRRM3, VN1R1, APCDD1, RPP40, ZDHHC14, PLA2G7, DBF4B, CRHR1, ARHGAP29, RNF215, REPIN1, UCHL3, SYT17, ACP7, DNAAF9, ACSL1, ZNF443, BICC1, CFAP46, TMC6, TMEM120A, GSTM4, REEP1, IFT25, GFRA1, TDO2, LNPK, TBX6, WDR86, RASGEF1C, ATP8B4, RASSF4, RAD9A, INTS10, ZMAT3, CCAR2, FAM86B1, DENND2B, KIAA1549, IL32, TOMM22, CTC1, STMN4, GUCA1B, ARSB, KCNH6, GSKIP, SUPT5H, TIMM22, DNAJA3, COL13A1, LSP1, SIRT2, CDH1, CMPK1

Column: pgen.1009224.s007.xlsx-Table_6-gene
Caption: instruments showed evidence of colocalization between the primary outcome and more than one gene (**S6 Table**)  eQTL effects and colocalization results for our prioritised gene instruments found to be associated with multiple cis-genes in the genomic region.Gene identified in the main MR analysis is highlighted in bold. Colocalization was also performed between the other cis-gene(s) and the outcome identified in the main MR analysis for our prioritised gene.(XLSX)  Click here for additional data file
Genes (21): GATAD2A, KAT8, INO80E, GPNMB, FURIN, ATXN7, THOC7, RPS26, ZNF646, C3orf49, STX4, SCFD1, TMEM219, ZNF668, PRSS36, NAT8, FES, NMB, G2E3, SUOX, HSD3B7

Column: pgen.1009224.s013.xlsx-Table_12-gene
Caption: study, and little evidence of reverse causation was detected from this analysis as well (**S12 Table**)  Steiger filtering analysis results conducted on our prioritised gene instruments.(XLSX)  Click here for additional data file
Genes (37): PRSS36, GATAD2A, INO80E, ZC3H7B, PTPN1, ZNF823, CCDC6, MPV17L2, STX4, GRN, HSD3B7, GPNMB, SF3B1, KCNQ5, RERE, PTPRU, THOC7, TTC34, TSPAN14, SCFD1, CR1, ACE, NAT8, SUOX, FES, NMB, IQCB1, CLCN3, FTCDNL1, G2E3, CNTN4, FURIN, ZNF646, KAT8, PCCB, RHEBL1, SLC30A7
